Paper: PMC3547756
Source: Rummagene, which extracts columns of genes from supplementary tables. Genes are given as human symbols even where the study used another organism, and not in the table's order.

Column: 1475-2875-12-9.nxml--Gene_ID
Genes (5): TNFRSF18, STAT6, IL10RA, FOXP3, IL10RB
